Paper: PMC11750297
Source: Rummagene, which extracts columns of genes from supplementary tables. Genes are given as human symbols even where the study used another organism, and not in the table's order.

Column: mmc7.xlsx-Top_500_Genes-Unnamed_1
Genes (437): CITED1, IGDCC3, EDNRA, SFRP4, HSPB7, PLAAT4, FAM111A, LRCH2, BGN, CPA4, HKDC1, ESPN, SBK1, RGL3, PIGR, LOXL2, ITGB8, TCEAL7, IGF2, FGFBP1, ALCAM, ELN, AXL, ITGAV, KRT18, SYNC, RAB25, COL2A1, GAS6, KITLG, FILIP1L, WNT7B, BAIAP2L2, CERKL, CCL2, SGK2, ACTC1, GPRC5A, IL32, MYCN, CLDN7, ENTPD2, KCNJ11, WFIKKN1, SFTA2, CCDC198, PDGFRB, TTC39A, NFIX, SNAI2, ELF3, ISLR, ACTG2, DLK1, MMP7, BCAT1, GRB7, PTAFR, HABP2, KRT19, ANXA1, PRR16, C1QTNF4, AREG, CLDN3, VTCN1, SERPINA3, SH3RF3, HLA-DMB, HPN, DACT3, CALD1, TWIST2, FBN2, SLPI, ARHGAP29, PLA2G4F, MUC1, JAM3, MAP1B, SFN, S100A16, ITGA8, TNFRSF11B, AMPH, SH2D3A, MARCHF4, FBXL7, FGF1, SAA2, ADAMTS12, POSTN, COL13A1, SMIM22, P2RY6, MFAP4, RASSF10, PAX2, TNFSF4, PODN, ITGA2, LRRC32, MLXIPL, MKX, TMPRSS4, EHD2, PRRX1, EMILIN3, CRYAB, HOOK1, KRT7, PRSS22, RBM24, ACTA2, KRTAP2-2, ATP10A, GPC3, DAB2, MPZL2, MEIS3, ZNF521, PROM2, USP53, LIMS2, AHNAK2, GLI2, LBH, CAV2, SPNS2, VGLL3, ST14, CNRIP1, CIMIP2C, LAMB3, CCN1, KRT80, DNAAF3, GLIPR1, HAS2, AOC1, ALDH1A1, COL3A1, BLNK, LTBP1, PMP22, CDH16, CD52, TFAP2A, FXYD2, TACSTD2, CFAP91, IRAG1, TSPAN1, ADGRF1, CDH13, KRT81, GAL3ST1, NGFR, GJB1, MDFIC, PRSS8, MICAL2, NPTX2, GDA, AGR2, LOXL1, CDH2, COL11A1, KRT17, AMIGO2, TNFRSF6B, SAMD9, TGFBI, RNF183, SHISA3, NEXN, SERPINE1, DACT1, KRTAP2-3, CTTNBP2, NPPB, FLI1, SOX11, DNER, LARGE2, TAGLN, PDZK1IP1, TMEM45A, MISP, DUSP9, ADAM33, TMEM45B, DCHS1, ALPK2, PPP1R1B, DPP4, FLNC, JPH4, ABCC3, FN1, KLK8, MYL9, RGS4, SAA1, HSPB6, BSPRY, PRRX2, PDLIM3, CD44, C19orf33, CA2, HS3ST1, DST, THY1, SLC7A5, ANPEP, FXYD3, NTNG1, SOD3, SH3GL3, MAG, EHF, CAV1, EDIL3, GCNT3, FHL1, ITGB4, F2RL1, COL15A1, FREM1, TRPM5, CX3CL1, BEX2, ZNF385C, EDN2, CXCL12, THBS1, ADAMTS10, KIF12, UGT2B7, FST, NPC1L1, VGLL1, PRODH, LOX, MFAP5, CP, CLDN10, JPH2, FOXA2, ITGA5, TFAP2B, CLDN19, PGCKA1, TMEM47, DOC2A, EMX1, WFDC2, CREB3L1, COL4A4, HSD11B2, CAPN13, TMEM125, DENND1C, COL6A3, COL1A2, TLE6, GOLT1A, DKK1, TOX3, FOXC2, GGT1, EYA1, CAVIN1, CNN1, KRTAP2-4, BMPER, CBLC, MSRB3, DCDC2, NUPR1, SCTR, ESRP1, FOLR1, COL8A1, LUM, SERPINF2, DKK2, ADAMTS14, TMEM139, GAS1, TINAGL1, C1orf210, DPYSL3, CDH1, MAL, SPON2, IL6, CCN2, IRF6, MEX3B, PDPN, FOSL1, GALNT3, SLC1A1, TMSB15A, PDCD1LG2, COL6A2, SPP1, HMOX1, CXCR4, ADAM12, S100A14, GATA3, ALDH1L2, PTN, ENG, CCDC3, TMEM119, PAX3, GPR176, GREM1, COL12A1, CD22, TMEM252, PAPPA, FBLN5, DDR2, CLDN1, KLHL14, SYNPO2, ADGRA2, ANXA2, NT5E, CNGA1, MYO5B, CYS1, COL16A1, CAVIN3, BEX1, OXTR, B3GAT1, GJA1, COL5A1, DES, HMCN1, SLC16A5, SLC3A1, KLK6, SERPINA1, CD68, ANKRD1, PCDH18, SFRP2, SCNN1A, TEKT2, YBX2, SLC44A4, DACT2, C1orf116, LEMD1, ABLIM3, REEP6, SMIM24, INHBA, SELENOM, MYEOV, CA4, IGSF9, C3, HGD, AFF3, KRT8, CDO1, MRGPRF, CDKN2B, CD248, KCNK2, KCNJ16, SPOCD1, CCKAR, CXCL1, B3GNT3, FAP, COL5A2, S100A9, SLCO4A1, SULF1, COBLL1, CDH11, SIX2, PRR15L, ITGA11, CNTFR, CLIC3, CRTAC1, ANXA3, GREM2, GLIPR2, UGT1A6, SLC34A2, LRG1, SLC52A3, GPX2, MT1E, ZNF469, COL4A3, LAD1, HMGCS2, THBS2, DCN, SCIN, CALB2, STC2, ITGA1, TJP3, UNCX, TINAG, LCN2, BST1, GJB3, EVPL, PMEPA1, ALDH1L1, SYNE4, DEFB1, NNMT, TMEM100, LGALS1, TNFSF10, POU3F3, LTBP2, CRB3, CDCP1, TMC4, MMP2, EMX2

Column: mmc7.xlsx-Top_500_Genes-Unnamed_2
Genes (444): SLC7A5, MYL9, ITGA5, SYNC, DOC2A, LEMD1, DES, MKX, CXCR4, PTN, RNF183, SULF1, SLC34A2, CLDN1, SBK1, EHD2, KRTAP2-2, MT-ATP6, TFAP2A, CDH13, PAX2, SAMD9, PTAFR, GATA3, NTNG1, PRRX2, MPZL2, CD22, IL32, SYNE4, CNTFR, CP, POU3F3, GAS6, ZNF385C, CD248, LGALS1, OXTR, ADAM12, MAP1B, TRPM5, THBS2, LUM, SFTA2, AHNAK2, CLDN19, CITED1, FLNC, S100A16, JAM3, CTTNBP2, SPON2, TWIST2, KLK6, TMPRSS4, CDH1, CLDN3, TMEM45B, P2RY6, ACTC1, F2RL1, ACTG2, MISP, HS3ST1, CXCL12, CREB3L1, WFDC2, PDGFRB, CDO1, HSPB7, VTCN1, KRTAP2-3, GJB3, TNFSF10, KLHL14, IGSF9, DNER, GALNT3, ITGB4, PDZK1IP1, SLC3A1, CALB2, FOXC2, HNF1B, TTC39A, PDLIM3, SGK2, FILIP1L, CLDN10, GPRC5A, MT1E, CXCL1, ADAM33, MMP7, CNRIP1, COL3A1, GJA1, GAS1, FBXL7, CDH11, MYO5B, KRT17, MT-CO3, S100A14, TMEM252, NUPR1, PRSS22, AXL, MYEOV, SOX11, CFAP91, MT-CO1, SLC44A4, BAIAP2L2, MFAP5, ESPN, SH2D3A, UNCX, ABLIM3, LRRC32, CAPN13, MDFIC, GDA, BEX2, COL4A4, COL5A1, FREM1, CLIC3, SFRP4, ADAMTS10, PRSS8, MAL, PGCKA1, CD44, MAG, ITGA1, CAV2, TMEM119, TMC4, CX3CL1, IRF6, CRB3, LRCH2, LBH, LTBP1, DDR2, CCDC198, ANPEP, GPX2, SH3RF3, DCN, TGFBI, YBX2, ALCAM, DEFB1, B3GNT3, HKDC1, PPP1R1B, HLA-DMB, BST1, ENTPD2, S100A9, GJB1, LARGE2, COL13A1, PRRX1, CAVIN1, PRODH, DACT3, SCTR, DUSP9, COL6A2, SLC16A5, CERKL, IGDCC3, IRAG1, PODN, PLAAT4, CNGA1, MEX3B, PLA2G4F, TOX3, KRT81, C19orf33, PCDH18, SHISA3, NFIX, SFRP2, FAP, CRTAC1, TMEM125, CALD1, DNAAF3, PAPPA, KCNK2, EHF, SYNPO2, CCN1, ANXA1, SNAI2, ISLR, FHL1, ADAMTS12, COL12A1, RGL3, LTBP2, COL5A2, ITGA11, PMP22, FOSL1, EDIL3, DACT1, ANXA3, FLI1, SCNN1A, SH3GL3, LAMB3, COBLL1, PDPN, SMIM24, MLXIPL, AREG, DST, ENG, WNT7B, MMP2, ANXA2, DPYSL3, FGFBP1, ADAMTS14, AFF3, GREM1, COL11A1, FOXA2, NPC1L1, HMOX1, UGT1A6, NPTX2, TMEM47, LIMS2, TEKT2, AGR2, BCAT1, CRYAB, ITGA2, TNFSF4, POSTN, C1orf116, NEXN, GLI2, GOLT1A, ST14, JPH2, MYCN, HAS2, HPN, GPC3, NPPB, CA4, RAB25, CD68, PAX3, KCNJ11, KRT7, RASSF10, LOX, DCDC2, HABP2, LAD1, TMSB15A, STC2, COL16A1, BGN, SLCO4A1, DAB2, ADGRA2, FAM111A, EVPL, MICAL2, DKK1, VGLL1, SERPINE1, BSPRY, KRT18, ACTA2, TSPAN1, SAA1, SPP1, MT-ATP8, CAVIN3, C3, BEX1, DCHS1, FBLN5, FGF1, NT5E, TMEM45A, PRR15L, ITGAV, SFN, IGF2, PROM2, MSRB3, ZNF521, IL6, NNMT, UGT2B7, ESRP1, USP53, HOOK1, SPOCD1, SERPINA3, AMPH, COL1A2, SERPINA1, AOC1, BLNK, CD52, PDCD1LG2, THBS1, GRB7, PMEPA1, CDCP1, MFAP4, TINAGL1, MUC1, TCEAL7, TNFRSF6B, FXYD2, CNN1, TNFRSF11B, FBN2, HSPB6, CYS1, GLIPR1, ALDH1A1, EDN2, PIGR, SOD3, JPH4, CLDN7, KLK8, CA2, EDNRA, ARHGAP29, FST, SELENOM, ELN, BMPER, SLC52A3, KITLG, KRT8, CAV1, TFAP2B, TACSTD2, AMIGO2, MARCHF4, CPA4, GREM2, HSD11B2, COL15A1, SIX2, COL2A1, CCDC3, C1QTNF4, KIF12, EMX2, SMIM22, SCIN, CDKN2B, WFIKKN1, CDH16, THY1, DACH1, GLIPR2, DACT2, NGFR, SAA2, SLPI, TAGLN, RGS4, ELF3, GGT1, CCKAR, DPP4, ADGRF1, MRGPRF, ITGA8, EMILIN3, ATP10A, CBLC, FN1, LOXL1, TMEM100, GPR176, ALPK2, PRR16, RBM24, SLC1A1, INHBA, HGD, HMCN1, SERPINF2, SPNS2, COL4A3, DKK2, ALDH1L2, EMX1, FXYD3, TLE6, CDH2, DENND1C, CIMIP2C, SPON1, ALDH1L1, REEP6, LRG1, CCN2, ZNF469, KCNJ16, KRT19, DLK1, VGLL3, COL6A3, TMEM139, TJP3, COL8A1, HMGCS2, CCL2, KRT80, GCNT3, ABCC3, ANKRD1, FOLR1, TINAG, LCN2, C1orf210, GAL3ST1, KRTAP2-4, ITGB8, MEIS3, B3GAT1, LOXL2, EYA1
